Gene lists read by software from the paper's tables and supplementary files (Rummagene). Names were converted to human gene symbols, whatever the organism studied; row order is not kept.

Genes (5): ANXA1, ANXA2, ANXA3, ANXA5, ANXA6
Column: NIHMS1704061-supplement-Extended_Data_Figure_6_Source_Data.xls-6b-Unnamed_1

Paper: PMC8287645
